Paper: PMC7067586
Gene lists read by software from the paper's tables and supplementary files (Rummagene). Names were converted to human gene symbols, whatever the organism studied; row order is not kept.

Column: elife-54756-supp2.xlsx-Cluster4-Molecular_Function-Genes
Caption: stability along with unlimited self-renewal is a unique feature of ESCs (Giachino et al., **2**)  Single cells sequencing clusters GO analysis
Genes (33): CBX1, ERCC4, NOP58, CAB39, PPIG, ROBO1, MGLL, SOX2, LONP2, INPP4B, IQGAP1, PLAAT3, CTR9, SLC27A2, DAZL, PDGFRL, PNP, GLRX2, TSEN2, FGF1, ATF2, BABAM2, ARG2, YTHDC1, HNRNPD, DNAJB14, CRIPTO, UAP1, CLP1, L1TD1, KIF14, PREX2, DST
